Paper: PMC5651844 (part 2 of 4)
Source: Rummagene, which extracts columns of genes from supplementary tables. Genes are given as human symbols even where the study used another organism, and not in the table's order.

Column: 41467_2017_1173_MOESM5_ESM.xlsx-Down_genes_shY2-1-Unnamed_11; 41467_2017_1173_MOESM4_ESM.xlsx-sheet_1-Unnamed_11
Caption: To determine how YEATS**2**  Supplementary Data 2
Genes (1453): SMURF2 STAG2 ANKRD54 UHMK1 DNAJC25 MCFD2 ZNF689 ABT1 TBP TAF1C DAZAP1 TAB2 RFWD3 DNAJC5 CDKAL1 WDR5 AHSA1 PFKP ATP5MC3 IRF3 MPHOSPH9 NUAK1 TMEM64 MTERF3 ADGRG6 CCNT1 MRRF IARS1 NLGN2 RERE SNRNP70 WRAP73 UVSSA MRPL42 DUS3L VARS2 NCAPD3 TCF12 PSMC3IP AFAP1 DGKE CCNB1 ZNF764 GALNT14 SMYD4 NRARP COX7A2 FASTKD4 MRPL4 PM20D2 NFATC2IP MLEC DYNLT2B HMGA1 NT5M ARHGAP11A ZNF84 ICAM3 KHDRBS3 ASB1 CHSY3 CLOCK MKS1 ZNF799 TYMS DLX2 KCNAB3 HSPA9 ABCF2 SPATS2 HYCC2 C2orf68 ZNF100 RGS19 FANCI CENPX MYBBP1A ALAS1 PRPS1 NUP160 SGSM2 TMEM184B MCTS2 HOXB4 COL7A1 FIGNL1 NTSR1 PHC1 TTLL4 ZNF90 ACD ZNF573 SH3PXD2A ARHGEF19 SLAIN2 PAWR MAMDC4 ZFYVE9 TCF20 APEX2 ABHD13 RPUSD3 BCL2L1 PSD3 UBE2M SIX1 SHPK VEGFA ERH PTTG1 PPP1R35 POLR1G SORCS2 CREB3L4 MCM10 BICRAL DNAJC11 RCC2 WDR77 ARHGAP29 NPM1 CACYBP GINS3 WWP2 IQSEC1 EIF4A3 TBL3 MAT2B KAT2A VDAC2 SLC3A2 RAB36 RBM17 PTPRZ1 RAP1GAP2 CARM1 CDC20 TTLL12 CTU2 IFT38 GHITM SMU1 AXIN1 METTL17 PODXL LOC122539214 IDH3B TWF2 AKAP1 PAXX PPP2R3B RBM38 CRLF3 POU2F1 NOLC1 MAGOHB H1-0 LCA5 ALS2 ODF2 USP10 PITPNC1 RFC3 ZDHHC14 HSDL1 KCNN4 ZNF487 TXNL4B FUBP1 ZNF699 STIL KIF9 AP3M1 EXOSC8 IMPA2 STARD3 CHCHD4 RAPGEFL1 ZNF551 ICMT TIGD5 CCNK ZNF519 ETS2 COL17A1 PHGDH TCP1 CRCP GRPEL1 NOP56 ANP32B SLF1 POLD1 TXLNG FBXO11 ZFP82 DESI2 PNO1 TRMT1 HPS3 HCCS ULK1 IGF2BP1 MEAK7 RPL7L1 TSSK6 SRSF4 NQO1 PMEPA1 CDCA4 PSME3 POLE3 DNAJB1 LRFN1 ARID2 YEATS2 LAS1L HPDL SNU13 SASH1 ERLIN2 ZNF384 NPIPB4 RIPOR1 GINS2 EXTL2 PITPNA RRP15 RHPN1 RAB18 JAK2 DDX46 SALL3 UPP1 ANKH RYK HNRNPA2B1 HNRNPH1 EIF1B KIF5C ZNF726 UBFD1 RPSA IKZF2 ANP32E BACE1 MUC1 CARS1 CCN2 LAG3 PPP1R13L ANKLE1 DNAJA3 CTDSPL2 LATS1 PFN1 VAMP7 TGM2 MICB TROAP MBP LIN52 PPM1F MMP14 WDR27 MFF INO80E CNOT9 PACSIN2 CBX5 AARS1 XRCC2 CDCA8 IFFO2 DNAJB6 PRKCI LIME1 PABIR2 RRN3 HMGA2 CD163L1 IVD PROSER1 NEIL2 CCHCR1 ARMC10 DROSHA ERFE ATAD5 NDFIP1 TGFBRAP1 RGL2 CLASRP RAB1A ZFP69B MED25 CCT8 CCDC74B NFIA RAB8B CHAF1B KIF23 GADD45B FBXO27 ARIH2 IFT22 MACF1 RPS2 WRAP53 ACTN1 CLBA1 FAM168B PPP1R8 FAM9C PAXIP1 MCM2 MARCHF5 XTBD1 SPC25 NUDC PFDN1 PTMS NFAT5 HAUS4 MAGEA1 CABLES2 AKT3 CEP20 MBOAT2 CYB5B AEN RAB23 MCM7 CROCC MED13 UBN1 ACTL6A RNPS1 MIS18BP1 TOP2A MYC SPOPL ZYG11A PGAM5 VIPR1 CIZ1 ATP2C1 TAGLN2 KCMF1 CPTP OBSCN MUTYH FAM91A1 COL27A1 ETV4 LRP8 CHSY1 ARHGAP31 KCNJ14 NRAS RPS26 LPIN3 EYA3 NDOR1 LRRC49 ZNF275 CLDN15 KIF7 DMC1 FBXW11 WSB2 SLC1A5 EME1 ODC1 CCM2 MTHFD1L DDX21 LRRC58 SBNO1 MRPS35 MEIOB TMTC4 LARS2 DTYMK GNL3 RRP1B SIVA1 CHAC1 GNPAT C8orf58 EHMT1 ETV6 CLINT1 UBQLN4 FAM167A IFI27L1 VOPP1 SLC12A6 DDN IMPA1 WDR90 HMGB3 ANXA2R SNX27 UTP14A MCM8 LUC7L3 TMEM88 ERN1 ISYNA1 PIF1 SYCP2 CMTM7 POLG ZDHHC23 METTL22 ZGRF1 STX1A COX19 BUD23 PYCR1 ZBTB38 ME2 DARS2 SSU72 REST PTPN12 CAV1 NSMAF PPRC1 IDH1 FANCA COPRS CCDC85C NFIB TACC3 MID1IP1 UBE2G2 PCLAF TNFRSF25 MAPK9 MAGEA6 DPH2 DIAPH1 UBXN2B ECE1 SERPINA1 NOG LAMC3 TMEM38A CITED4 FOXJ2 SSRP1 MCUB WDR4 UBXN2A AP1M1 RAP2A BTBD3 CKS1B MAP1B RND3 KCTD11 KAZALD1 HSF1 PITHD1 PSAT1 LIAS BLM WDR12 MCM5 ELMO3 FBXO9 SPATA13 RBMX2 SLC7A11 PLOD3 E2F8 SLC9B2 MND1 SACK1D MTCL2 GEMIN5 SLC25A25 ZNF692 SNAPC4 XPOT ENTR1 FOXP4 MAEA POLR2D MRPL52 ZNF268 TOMM20 CRIM1 NFXL1 KIF18B SLX4 TEPSIN RAD21 XPNPEP3 MTFP1 SLC35B4 METTL16 FDXACB1 TMEM65 ZBTB12 KIAA1549 H2AX PRPF38B ZNF850 CSNK1G3 XRCC3 MARVELD1 PRKCD MAGEA12 YJEFN3 HSPD1 SORBS3 CDC50A KIF14 GTSE1 LRRFIP1 MCL1 ENO3 NOP2 SRSF1 THAP11 SLC66A3 KLHDC4 NASP SPATA33 UBE2C AKR1B1 OMA1 ANKMY1 GOLGA8B NAB1 GTF2A1 CHRNB1 TMEM170B RPL35 ZNF135 PAQR6 APPBP2 BOLA3 ADM2 THADA ERCC6L OTUD3 THAP4 CSNK2A2 CANX RANBP1 SMC2 PSRC1 PLCXD1 ORC5 YBX2 EMG1 PFAS EBNA1BP2 MRPS2 TSPYL4 PPTC7 CBS DDIAS ZBTB5 RASA2 TUBE1 UBL7 GART NHERF1 DDX56 SLC9D1 SNTB2 CBX3 OTUD6B MICAL2 RAD23B ZNF607 RPS8 RNASEH2A DVL3 RBM24 TUBB4B KNTC1 HNRNPDL JKAMP RNF111 KRT18 GNB3 ZNF300 TMEM208 ZBED4 ARL2BP TMEM231 TEDC1 DPF1 NUP58 OSGIN2 RFX3 LTO1 CCDC7 CTDSPL REXO4 SOS1 ITPRID2 SRSF7 EPS8L1 TJP2 PRDM8 ZMAT1 CRKL TLE3 COL13A1 RNPEP C21orf58 TM4SF18 VSTM1 NLE1 RAD51 TMEM209 RNF34 PHF5A AGAP6 G3BP2 UCK1 RPS3 IPO8 NUDT3 UCHL1 CRIP2 SGTA SERTAD2 ZNF404 PIDD1 KIF26A LDHA TRA2B KAT6A LIG3 ARPC2 RAPGEF1 LTB4R SFPQ RPL41 ATF4 CNOT10 WWC3 GRK3 HIPK2 TEAD4 CASC3 ZNF875 NSA2 RUVBL1 EXO1 CEBPG TMEM97 CBLB GMPS C8orf88 RNF168 PRSS53 NFIC TRIM28 GXYLT1 MFAP3 TYSND1 GOLGA8A MARCHF4 FBXO43 EXOSC6 DUSP6 DHX37 CASP2 LSM11 RSF1 HYAL3 PIM3 NPTN TUBA1C C14orf119 PHB2 ZNF358 BIRC5 SLC25A43 BCAR1 CYRIB NSUN2 CPEB4 G0S2 E2F3 ZNF74 HSP90AB1 TTI1 FOXD2 LBR NOC2L SETD6 C14orf93 CARD8 NEDD8 POLR3K GNAZ ZDHHC7 INCA1 FOXJ3 FKBP11 CFAP298 RUVBL2 JAG1 SYNCRIP TMSB10 ATF1 DLC1 PGGHG P3H4 PRKAA1 RXRB GLDC FAM20B FAM217B ZNF281 BBS10 MKKS BYSL PRIM1 HGS ATP1B1 SUGP2 ATG13 DRAP1 CAND1 AGAP1 TMEM164 PRIM2 PRRT1 TTL KRTAP2-3 STX6 RPL8 TSHZ3 PRR11 RNF182 TICRR POLR2C CENPV BAZ2A CDCA7 ZC3HAV1L USP12 MAML3 FTSJ1 FKBP14 IQCB1 CTR9 MED4 RPL24 IGFBP4 RPL22L1 RFC4 MTPN TCF19 MMGT1 RASSF3 CCDC150 MCM3 KCTD12 POLR3F HSPE1 TRO BANF1 DHODH USP36 ARFGAP1 FHOD1 PMM2 FANCG OSBPL1A MOGS DKC1 GNB1L SIAH2 ZBED11 KCTD15 ARHGDIB CSNK1G1 MIX23 PKMYT1 PMPCA GSDMB SESN2 CNOT11 VANGL1 PSMC1 DBF4 PRPF4 CDC6 SPA17 PIGM EXOSC2 MC1R HAUS5 RBMX DMPK LEPROT ZNF185 BEND3 SPTSSA ESPL1 CCN1 DDAH1 FBLIM1 RRM2 SLC25A26 HNRNPD RCC1 SPIRE1 MAF1 SPATC1L SGK1 TARS1 RFK RASSF7 SLC38A1 SPPL2B ZNF528 FLVCR1 CEP57 CA2 RNF126 C19orf33 SEC31A WNT9A JRK TUBA1B HS6ST1 AXL SLC2A1 MLLT3 EZH2 COPZ1 HNRNPA3 LRRC45 EIF5B CHORDC1 ZWINT BECN1 EFHC1 URB2 AMH FHL1 NUDT15 KCTD2 CBL CTBP2 PABPC1L CALB2 TCFL5 PAK2 CCNA1 CLEC11A RAD18 CALML4 RBM42 PAICS DOK3 EHD4 TUBG1 RPS27A TRIM27 THUMPD1 ORC1 GABRE MAGEA3 GTPBP3 PTMA RGP1 SOX9 SFT2D2 UHRF2 CHAF1A TERT NXN ADAT1 ALDH1B1 NOP58 IFT70A MRPS12 RGMB CNOT3 SPIN4 HGH1 MBNL1 OGFRL1 ZIK1 APLN PURB MT2A MAD2L1 SLC25A40 PHLDA2 GINS1 PRPF40B NUDT1 TCOF1 RPUSD1 NPAS2 DNMT1 ADGRB1 SLMAP CLMN DERL3 ARHGAP22 IRF2 HOXB2 PRPS2 CTNND1 PHLPP2 FLII FOXM1 ZNF180 WDR54 NETO2 NRGN CHMP1A RAB3IP ACBD3 MRE11 STC2 ZNF486 RHBDD1 STMP1 SCO1 LIN28B LUC7L TRIM69 HSPH1 TOP1 CMTM1 RFC5 GNG11 EI24 IMPDH1 SMAD2 LRRC47 TMEM177 MRPL19 DXO AGER ZNF443 C6orf120 TOPBP1 ZNF766 ARHGEF2 SLC46A1 SET ERAL1 TWNK POC1A UBIAD1 TENT2 WNT3 IGFBP3 IRF2BP2 TM4SF1 DUSP23 MSN HSF4 PPP1R14A TMPO PGRMC1 STAG3 ZFP30 FOXO3 COASY TMEM107 NTMT1 TBC1D15 GAN TELO2 MED12 TSPAN5 SELENON PCNA CPM CACNG6 BKGD ZNF32 CDCA5 SURF4 MMD PABPC4 TK1 PFDN6 EEF1E1 RRP9 ELOVL5 AMPD2 GUCY2C EEF2K SLBP KDM4A IGF2 GPD1L NARS1 KLHL26 LSM14A ZNF544 PLEKHA5 RUMY2 SEPTIN7 THAP12 EIPR1 MSTO1 SF1 GINS4 CCDC86 TCP11L1 PER2 MEAF6 PRMT3 CHML ZNF582 ZFP41 PHC3 BCL9L TRIM65 ICAM5 ZFAND3 TRABD2A STK24 R3HCC1 SEC24B BMP6 RTKN2 JADE1 IL17D MROH6 CTPS1 ACADVL CNOT7 SHROOM1 ANKRD18A FSCN1 UBAC2 PTER KMT5A GSTP1 TRMT2B TOMM40 ITPRIP MERTK LETM1 RPL39L IFNGR2 ZNF695 FCHO1 STX10 PYGL EMP1 MTX3 CPNE7 DOCK4 DMAC1 ASNS RPL10A UBE2Z TAB3 TUBB6 PLK1 ZNF283 POLDIP2 CIPC RBM39 E2F4 FTSJ3 TAF1D POLDIP3 SMAGP ALDH18A1 ENO1 SHOC1 MMS22L RBM14 SP1 KDM1A FAM222A ATPAF1 MAGEA2B ZNF83 HAUS6 REPIN1 IDE EIF4E GCFC2 HNRNPM KCNAB2 TEDC2 GMFB FBXL18 CDT1 TTC7B C10orf88 DOCK5 DNAAF5 ADSS1 SLC6A9 FOXRED1 RNF187 MRTO4 SHB SCAMP1 DVL1 CFAP20 PRELID1 PSME3IP1 MOK FHOD3 MAPK1 GTF2H2C TOMM22 PTPRF ATN1 EIF5A ARL6 FAM53A SIRT5 SLIRP NT5DC2 HAX1 PHLDA1 PDXDC1 MAT2A ZNF839 DCLRE1C MTHFD2 TESMIN PRR22 LPAR2 PPIA TARBP2 HOMER2 PMAIP1 SMIM13 ST6GAL1 SEL1L GLUD1 CHST14 GLUL SLC16A3 ATF2 NDC1 ALYREF APEH HOXB3 MBNL3 ZMYND19 CCDC74A PARP4 AGFG1 KIF22 THOC3 ZYX UBE2Q1 RMND5A RHOXF2 RIT1 SLX9 UBALD2 ITGA6 FABP5 NDUFS4 GID8 TALDO1 PLCB4 CTXN1 MRPS26 ATXN2 TCEA2 MYBL2 NICN1 SINHCAF SNRPB ZNF148 SRSF2 THOC5 CENPM KLF16 HES7 OAS3 TCTN1 DMXL1 FAR1 MOCOS RBM28 SNRPA FANCD2 ITGA10 DNMBP TPM3 POP7 ARHGEF10 DLST ORC2 FBXL3 RFC2 HMGB1 SH3BP2 PPP4R1 ADM ABL1 POLD2 UBE2S GPR180 TMOD3 CDCA3 SF3B5 EIF3E KRT15 POLQ IFRD1 FBN2 PAXBP1 CIT EIF4G2 FADS2 UBE2K ZNF430 PITPNB WDR46 PLEKHA1 CCDC57 PRXL2B ADO CCNJ DDX39A RYBP ACTN4 TARBP1 NRIP1 PILRB HK2 FBXO17 TMEM250 ZBTB14 USP37 LIG1 AAK1 PTPN11 GFOD2 MICAL3 FXR1 TIMM9 IER2 MAP3K4 TRAPPC10 ZXDB PRRX2 NET1 ZBTB2 TSKU POMK RMI1 BCAP31 PTBP1 RAN NRF1 TOPORS DRC4 NOC4L FBL TBCC DNAJA1 RHOT1 USP22 SENP1 NOTCH1 ARFIP1 SH3TC2 KPNA3 SDC1 HIF1A LZTFL1 SOWAHC CDC42EP3 PNN MNS1 MYADM SMG7 TNNT1 CDK5RAP1 TOR1A ACTB DDX11 VKORC1L1 RECQL4 DHX34 MAPKAP1 IVNS1ABP PPP1R26 RPGRIP1L C4orf46 PEX6 PXN ASMTL HDAC4 POLA1 USP43 CCDC71 ZNF513 KLF4 ZNF732 LYAR CAPNS1 ASNSD1 ZNF395 ROCK2 YWHAG ZEB1 TAF9B EIF4EBP1 DICER1 STOML2 RTCB SFSWAP LRRC23 DTL MMP16 CA5B VPS52 IFT70B LNPK CORO2B CGRRF1 CDK13 GRAMD1C SOCS5 FUS MCM4 SAMD15 RIBC2 IKBIP SRRT MN1 MIMS1 BOD1L1 CNNM4 STRIP1 RAD51C CPAP PTGES3 UBL3 GAS6 AK4 BRD10 TIMCC CHTF18 LY6G5B METTL9 TCEANC2 IGF1R RMI2 ATP2A1 AGO2 ERF MZT1 RNASEH1 KIF5B SEC14L1 NRM NIF3L1 UGP2 TONSL TFDP1 PPM1G SLCO4A1 ASIC3 BARD1 CEBPB CDK10 CCNI ZNF639 MED24 MORC2 FANCE FH ARHGAP19 SPRYD7 SKA3 SLC25A5 GTPBP4 OTUD5 EPM2AIP1 WDR74 CLASP1 HSPB1 RHOT2 HELLS CEP152 GRPEL2 PATZ1 ARGLU1 EZR GBX2 MARS1 NRDC MARCKSL1 CENPW GPN3 SH3GLB2 HJURP MRPL18 CRK CDC45 HNRNPAB MDFIC RBFOX2 CSNK2B ANKS6 MRPS18B SLC27A3 TRAM2 EXOC4 MED10 SPACA6 CCT4 TDRP KCNG1 H1-10 STIP1 LBHD1 TUBB TRIP13 ZNF558 PASK DDIT4 CYTH1 KLHDC10 TCTN2 FADD PRMT5 R3HDM4 RPL36A SPHK2 MTA2 GGA2 IFT140 TTF2 RRP7A SLC7A5

Column: 41467_2017_1173_MOESM5_ESM.xlsx-Down_genes_shY2-1-Unnamed_12; 41467_2017_1173_MOESM4_ESM.xlsx-sheet_1-Unnamed_12
Caption: To determine how YEATS**2**  Supplementary Data 2
Genes (1458): TCEA2 YEATS2 AK4 POLDIP3 H1-10 DHODH ZNF404 HNRNPA3 TNNT1 CDCA7 LRRC45 SMC2 SLC2A1 RTCB MTFP1 TALDO1 KLHL26 ALYREF NOLC1 ARL6 HSPH1 ME2 BCAR1 GOLGA8B IFI27L1 HYCC2 FANCG ERLIN2 RAB8B UBAC2 KCTD15 RHOXF2 TUBA1C NRGN SBNO1 PACSIN2 ZWINT OGFRL1 GGA2 ZNF695 JRK E2F3 MEAK7 RAP2A SH3BP2 CDC45 RRM2 MARCKSL1 TCTN1 GALNT14 CSNK2A2 PFDN1 TONSL TAB2 TOMM40 THADA PRKCI KMT5A SLF1 ZBED11 RGL2 TMSB10 TICRR VAMP7 GLUL ALS2 CCN1 ARHGEF2 IFT140 ZNF148 POLQ PASK THAP11 PRRX2 NATD1 HDAC4 UCK1 GXYLT1 GNB3 SHROOM1 RBM39 KIF14 PTGES3 SPTSSA MICB ERN1 CENPV COL27A1 YWHAG POLD1 PCLAF FTSJ1 BBS10 TWF2 ZNF558 NRF1 PTPN11 TIMCC ARGLU1 CENPM TUBB4B CDK5RAP1 C6orf120 MRPL52 PLK1 RMI1 EFHC1 AKAP1 RSF1 MEIOB EZR TMEM97 MAT2B TMPO CNOT7 AXL SPPL2B XRCC3 RRN3 FUBP1 SERPINA1 CALB2 PLCXD1 PABPC1L ASMTL POLR3K UBE2G2 MCM5 SNRNP70 NTMT1 BOP1 SACK1D TTC7B TRA2B POLR2C NASP FAM217B CA2 CYB5B ZDHHC7 VSTM1 PPM1F FOXD2 EME1 HSDL1 CNNM4 PTER ENO3 SDC1 C21orf58 ODF2 IFFO2 TMEM170B MORC2 FH SLC9D1 HSPB1 CYTH1 VANGL1 MYO19 PIGW KLF16 GAS6 DTL DDX56 SPIRE1 ATG13 MED13 PITPNA CABLES2 C8orf58 HSF4 WDR74 MAP1B OSBPL1A MBP MC1R FBLIM1 ZBTB38 ARFIP1 POLR1G SLC25A43 BCAP31 RPS2 MFAP3 PIGM RAB3IP CLBA1 CCNK ZBTB2 BCL9L MTA2 RHOT2 DIAPH1 RBMX2 SPACA6 BIRC5 PHLDA1 PPP4R1 CAND1 EXO1 KAZALD1 LPIN3 NAB1 RAP1GAP2 AP1M1 RGP1 SEC31A DBF4 ZFYVE9 MED12 LY6G5B PRRC2B IFNGR2 RBM38 TUBA1B DUSP23 MBNL1 ZNF689 CDC6 IARS1 NARS1 CDC20 MAF1 BARD1 REPIN1 PHB2 KRT15 ERH CTNND1 CPM IQCB1 RPS3 WWP2 MARCKS SRRT RRP9 DDIAS CPAP PSRC1 COX7A2 ZNF358 UBN1 GFOD2 FADS2 ZEB1 UBE2M SIX1 AXIN1 TEDC2 ZYX IFRD1 POLE3 RBFOX2 RHOT1 KAT2A LRRC23 MCUB TAB3 ATF1 HELLS PAK2 CHAF1B GPN3 RFWD3 CCNI ZFP82 FAM91A1 CARM1 ANKLE1 NIF3L1 USP22 MMGT1 RAD51 PDXDC1 CHML RRP1B ANP32E TOPBP1 ZNF692 SRSF4 TTF2 RAD23B NFXL1 JAK2 CCDC86 MTHFD1L HPDL ORC2 FBXO27 ADM2 ORC5 MBOAT2 LARS2 VKORC1L1 GINS4 HAUS4 MSTO1 CDCA4 AAK1 MOGS NICN1 ECE1 CNOT9 OTUD5 ZNF487 VPS52 HGH1 SESN2 ZNF135 ZNF430 TELO2 TBL3 MAPK9 FTSJ3 USP43 PPP1R35 MDFIC HNRNPDL PIDD1 TEDC1 IRF2BP2 TUBB NHERF1 ITGA10 DERL3 BMP6 HOXB2 IL17D CTDSPL2 HOXB3 PPM1G TTI1 SPRYD7 CCNJ MED24 PAXBP1 UBE2Q1 FAM20B PRELID1 UTP14A CDCA5 DNAAF5 SLCO4A1 PHGDH CHRNB1 SHOC1 TADA2A WWC3 ASNS TCF12 H1-0 STAG3 KCTD12 KLHDC4 IER2 CAPNS1 PSME3 LUC7L XRCC2 APPBP2 ZNF607 SPHK2 NXN ZNF281 OMA1 SLC12A6 CSNK2B TIMM9 SOX9 MYBBP1A RPS8 PFAS LRRC58 HK2 MCM7 RAN DDN MAEA AP3M1 RCC1 RPL10A GNL3 HJURP DACH1 TCFL5 HSP90AB1 ZBTB5 EXOSC6 C2orf68 EHMT1 SRSF1 CEP20 SOS1 RNF187 NLE1 RHPN1 VIPR1 ZNF180 CARS1 FOXRED1 CBX5 FAM168B LTO1 STX6 VEGFA MNS1 ZNF875 PITPNC1 NRARP MRPL18 LCA5 SLC38A1 RNF111 FCHO1 DMXL1 SEC24B STMP1 ADSS1 WDR90 PRDM8 DLC1 ADAT1 THAP12 RAD51C BLM CHST14 MAD2L1 ZC3HAV1L ARHGAP19 HPS3 CHCHD4 POP7 UBE2Z KIF22 APLN KLHDC10 PAXIP1 INCA1 STX1A TEPSIN KAT6A CCDC71 SLC1A5 ERFE RBM42 SIRT5 FOXJ2 MRPL19 SETD6 COL13A1 IDE SCAMP1 ZNF268 MZT1 TIGD5 ERF ASIC3 TAF9B CARD8 SLMAP CCDC74B FHOD3 MOK RFC2 COX19 ZNF513 RASSF3 C8orf88 CSNK1G3 HCCS HSF1 EIF3E SNAPC4 CENPW GNB1L EZH2 MYADM DUS3L ERAL1 SINHCAF RPL7L1 ZNF839 RAB18 KCTD11 DPF1 UBQLN4 PPP2R3B FDXACB1 STK24 PRPS1 ANP32B RNASEH1 RAB36 RBM24 KCNJ14 TUBG1 NET1 CDCA8 EIF1B TTLL4 MERTK FLII IGF1R RAB23 TBP DDX21 ADO MKKS FAM53A FOXJ3 MAGEA1 PPRC1 PSAT1 CHAC1 CMTM7 EEF1E1 CDKAL1 FAM222A KLF4 DARS2 EXOSC8 DKC1 LAG3 IFT38 CBX3 POLG TMEM38A MCM8 RGMB TXLNG GART BAZ2A POU2F1 ANKS6 EI24 LSM11 CEBPG RUVBL1 MUTYH PITPNB SGK1 SLBP TMEM164 ZNF544 HSPE1 RUMY2 BECN1 SFT2D2 CGRRF1 USP36 TRO MAPK1 NOP2 CBS AEN CBLB SFSWAP SIAH2 OAS3 PNN IFT22 PROSER1 UHRF2 MCL1 GNAZ GTPBP3 RCC2 TROAP CLASRP MRTO4 ODC1 KIF5B ZBTB14 ITPRIP RASA2 DICER1 POLR3F HGS ATF2 SF1 PTTG1 RAB1A RPS26 THOC5 TPM3 GOLGA8A RUVBL2 MRPL42 EIF5B RNF168 ZIK1 CLOCK SLIRP NDUFS4 FXR1 SLC3A2 ST6GAL1 P3H4 CACYBP MMS22L CNOT10 CLMN KIF5C SORBS3 LSM14A NRDC MAGEA3 TMEM250 USP10 TARBP2 GID8 XPOT ADGRB1 NT5M DNMT1 LIX1L MMD ANXA2R RNF126 ZNF582 HOXB4 SNRPA RPS27A HMGA1 DMAC1 FAM9C CCN2 RIT1 MPHOSPH9 CCNB1 DNAJC11 PMAIP1 ADM SHPK ZNF551 CRIP2 HNRNPM CTDSPL C14orf119 ARIH2 ALDH18A1 TCP11L1 CRLF3 WNT9A TRMT2B SH3TC2 CLINT1 PILRB CFAP298 RPGRIP1L HES7 CFAP20 DOCK5 DTYMK CREB3L4 TCOF1 RHBDD1 SAMD15 CDC42EP3 LIG1 DHX37 EXOSC2 SLX9 RERE SLC16A3 NOP58 PLEKHA1 LATS1 ARFGAP1 SNTB2 DNAJB6 IRF3 TNFRSF25 ZFP30 ERCC6L DHX34 DNAJC5 NQO1 ASNSD1 DOCK4 CTR9 PRR11 KIF18B ANKMY1 LRFN1 PRIM1 LIG3 FBXL18 SENP1 LZTFL1 MAGEA6 SYCP2 NFAT5 USP12 MED25 MTCL2 GEMIN5 EPS8L1 CCT8 SNRPB UBFD1 PTPN12 CNOT3 CDT1 DDX39A MCM4 CLDN15 IGFBP3 ANKRD18A APEH OTUD3 CHAF1A FBXO43 ARHGAP31 UBL7 SMYD4 RBM14 MAT2A AGAP6 ACADVL PFDN6 HAX1 TRIM69 SGTA PYCR1 PTBP1 C10orf88 SF3B5 RNF182 FANCE ZNF283 DROSHA JADE1 ARHGAP22 CCM2 CHSY1 FSCN1 XTBD1 BCL2L1 CCHCR1 MAGEA2B FBXO17 TOR1A SOCS5 CACNG6 HSPD1 TRIM28 POLDIP2 FOXM1 INO80E CRKL DNAJB1 TEAD4 ARID2 ANKH PER2 TCF19 PTPRF PURB PRKCD ARHGAP29 EXTL2 NUDC YJEFN3 SSU72 DNMBP SLAIN2 PSME3IP1 FABP5 TRAM2 VARS2 STX10 PIM3 SMAD2 PSD3 ICAM5 BOLA3 GMFB ABL1 ZNF275 MKS1 PRPF40B BOD1L1 ABT1 MED10 SLC46A1 LRRC47 ARPC2 CALML4 MCM2 PGAM5 ACTN1 CTPS1 CCT4 PTMA KIF23 KCTD2 TMOD3 FOXO3 GRPEL1 ATP2A1 KCMF1 MTHFD2 AMH GINS2 SH3GLB2 PARP4 NEDD8 SPOPL REST ZMYND19 ARL2BP NOC2L RPUSD1 PPTC7 CCDC57 USP37 GMPS IKBIP CDK10 TMEM231 PAICS MRPS12 MIMS1 LIN28B CPEB4 IDH3B ZNF74 ULK1 TSSK6 GADD45B IVD BEND3 RFC4 POLA1 ZNF300 TM4SF18 MSN MRPL4 CPNE7 CCNA1 GINS3 CEP152 ARHGDIB PABIR2 MAGEA12 METTL22 ETV6 RANBP1 ZNF395 ZBTB12 ZMAT1 FANCA CHORDC1 SLC9B2 MAP3K4 ALAS1 CORO2B SMIM13 CRIM1 DMPK HNRNPAB H2AX ZBED4 CLEC11A CDCA3 SIVA1 RYK SMU1 GBX2 NEIL2 ATXN2 CCNT1 LIME1 MACF1 POLR2D ZNF528 TOPORS PITHD1 MROH6 CIT PRPS2 MND1 ANKRD54 RTKN2 HOMER2 NFATC2IP MN1 UBL3 ATP1B1 ACTN4 PLEKHA5 ENTR1 ZNF764 SPC25 MTX3 NOTCH1 MEAF6 TMEM65 MCM3 SYNCRIP HMGB1 UBXN2B FBN2 GPR180 MYC FBXL3 KIF26A POMK MAGOHB PAWR IMPA2 IDH1 EMP1 RYBP ATF4 UBIAD1 HMGB3 CAV1 CMTM1 MMP14 NSMAF RAPGEF1 NFIC EIF4E ZNF83 EIF4A3 TOP2A ZNF699 CCDC7 ICAM3 IPO8 ITPRID2 PODXL C14orf93 RNF34 SRGAP2 CIZ1 RPL8 MFF TK1 FLVCR1 PPIA NOC4L FAR1 PRIM2 JAG1 RFC5 SEL1L SMG7 SMURF2 ABCF2 ELMO3 KCNG1 METTL16 COPZ1 SMAGP NSUN2 NLGN2 LETM1 MTERF3 FKBP11 PRR22 CEBPB CCDC85C HSPA9 PRKAA1 G3BP2 UBE2K SASH1 ZNF443 IFT70A PTMS CITED4 NRAS DESI2 RAPGEFL1 ZNF573 KHDRBS3 RIBC2 PATZ1 ELOVL5 KRTAP2-3 EYA3 ROCK2 SLC35B4 COL17A1 EIF4EBP1 MRPS2 TMEM177 MBNL3 WRAP73 NDFIP1 NUP58 THOC3 ZNF639 ZNF32 GSDMB APEX2 AARS1 OTUD6B RNPS1 STRIP1 HS6ST1 CDC50A PKMYT1 PAQR6 PTPRZ1 FANCI TCF20 PLOD3 FANCD2 RASSF7 WDR4 KCNAB3 GTSE1 TMEM107 ATPAF1 CDK13 EXOC4 RPL24 ARHGEF19 RRP7A PMM2 BANF1 HNRNPD ZNF185 EIF5A BTBD3 NSA2 HAUS5 RBM15B TARBP1 SPATC1L MCFD2 DLST C19orf33 POC1A RNPEP STARD3 TAGLN2 DAZAP1 ETS2 PYGL UHRF1 TENT2 XPNPEP3 ZDHHC23 PRMT5 PPP1R26 IKBKG PHF5A DRAP1 WNT3 AKT3 HNRNPH1 TCTN2 CA5B ESPL1 RFX3 R3HCC1 FIGNL1 TDRP SLC25A5 LIN52 MIX23 IGF2BP1 PCNA FASTKD4 TMEM64 RECQL4 SLC6A9 NUDT15 AFAP1 ZNF726 AGAP1 TAF1C SP1 TOMM22 MMP16 TMEM88 TESMIN R3HDM4 CASP2 DCLRE1C RAD21 RXRB TSPAN5 WRAP53 AGFG1 MT2A PNO1 RFK RPL35 FHOD1 GTF2A1 CHTF18 ICMT DPH2 ZFAND3 TRIP13 UPP1 DYNLT2B STIP1 DOK3 STIL KPNA3 KDM4A PRPF4 DLX2 WDR27 NPAS2 SLC7A5 GHITM PHC1 KDM1A NUP160 MARVELD1 CHMP1A TSHZ3 PRSS53 RPSA WSB2 PGRMC1 TM4SF1 C4orf46 PRXL2B ARMC10 UHMK1 CRK CRCP DDX11 ZNF766 RPUSD3 PAXX SURF4 HIF1A RND3 GLDC FADD DNAJA1 UBXN2A NUDT1 ATP5MC3 TLE3 LPAR2 ATN1 TRAPPC10 ACD PRPF38B MYBL2 TGM2 CKS1B TTL RPL41 IGF2 VDAC2 MRE11 THUMPD1 RBMX YBX2 CTU2 WDR46 ARHGAP11A FBXO11 ATP2C1 GNG11 DDX46 CROCC ZNF850 CASC3 ABHD13 PEX6 SNU13 LAS1L NPM1 RMI2 IQSEC1 RMND5A MUC1 MLLT3 PPP1R13L FOXP4 IMPDH1 SUGP2 KRT18 ACTL6A PFN1 LDHA ETV4 G0S2 NRM SEC14L1 HAUS6 TRMT1 ZNF90 STAG2 GSTP1 LRRC49 WDR12 NT5DC2 NUDT3 ENO1 PRMT3 NOP56 SLX4 SKA3 ZGRF1 PIF1 SHB RIPOR1 FBXO9 NCAPD3 NRIP1 ALDH1B1 MTPN GLUD1 WDR77 ADGRG6 SERTAD2 SPATA33 SLC25A26 PHLPP2 RFC3 TCP1 TYMS PPP1R14A ZNF519 IKZF2 IVNS1ABP COASY ARHGEF10 DVL3 MICAL3 ZNF486 PFKP CISD3 MRPS26 ZFP41 TUBB6 CYRIB TSKU ATAD5 PSMC3IP HMGA2 ZNF732 GNPAT TBCC KIAA1549 E2F8 AKR1B1 MAMDC4 KCNN4 SRSF2 GTF2H2C AMPD2 ITGA6 BYSL TOMM20 HYAL3 RBM17 LYAR IRF2 AHSA1 SPATA13 FBXW11 NFIB TXNL4B WDR54 ZNF384 MRPS18B MAPKAP1 GUCY2C MID1IP1 MRRF GTPBP4 TTLL12 HNRNPA2B1 EBNA1BP2 ASB1 CTXN1 BUD23 SORCS2 CCDC150 ZFP69B LRRFIP1 CHSY3 PMEPA1 TOP1 TFDP1 PLCB4 ACBD3 TMEM184B RGS19 NTSR1 KIF9 URB2 JKAMP KIF7 RPL39L PABPC4 SOWAHC CEP57 RAD18 NUAK1 SRSF7 EMG1 CD163L1 MAML3 UBE2S LTB4R DNAJA3 HIPK2 GAN REXO4 TMTC4 FKBP14 TAF1D ORC1 LUC7L3 TBC1D15 CSNK1G1 CBL RNASEH2A DRC4 OSGIN2 EIF4G2 TRIM65 NDOR1 AGO2 NPTN SCO1 MED4 DVL1 UBE2C IGFBP4 NDC1 SET PMPCA UCHL1 PM20D2 BRD10 PRRT1 SLC66A3 GRAMD1C ZXDB TERT TACC3 DMC1 CCDC74A NOG SNX27 UBALD2 ISYNA1 CIPC CLASP1 STC2 DXO PPP1R8 FBL LBR PHC3 FHL1 SPA17 GABRE EIPR1 DNAJC25 SLC25A40 RRP15 CNOT11 PGGHG SLC27A3 MCM10 SLC25A25 SPATS2 SALL3 SSRP1 DUSP6 NETO2 MOCOS FUS AGER GRK3 RPL22L1 NFIA PSMC1 GCFC2 METTL9 ACTB KNTC1 SELENON CANX TJP2 TGFBRAP1 PHLDA2 UGP2 BKGD WDR5 BICRAL SFPQ VOPP1 MRPS35 TUBE1 LEPROT GRPEL2 RPL36A COPRS GPD1L TRABD2A TCEANC2 TMEM209 CTBP2 NCBP3 ZDHHC14 TSPYL4 ZYG11A MIS18BP1 LRP8 IMPA1 TARS1 ZNF799 THAP4 RBM28 METTL17 UVSSA BACE1 STOML2 SGSM2 TMEM208 E2F4 GINS1 FAM167A KCNAB2 DGKE MLEC DDIT4 SH3PXD2A NPIPB4 COL7A1 SPIN4 POLD2 OBSCN LIAS LAMC3 PXN TRIM27 DDAH1 ZNF84 MICAL2 EPM2AIP1 TYSND1 LNPK EHD4 SLC7A11 CPTP EEF2K ZNF100

Column: 41467_2017_1173_MOESM5_ESM.xlsx-Down_genes_shY2-1-Unnamed_22; 41467_2017_1173_MOESM4_ESM.xlsx-sheet_1-Unnamed_22
Caption: To determine how YEATS**2**  Supplementary Data 2
Genes (477): DOK3 KIF5C ATAD5 PCLAF RMI1 NOP56 SACK1D TEDC1 CCT4 KCNAB3 MCM5 LRRC58 TUBA1C CHML MERTK LSM11 KNTC1 TARBP1 FLII EXOSC2 ORC5 WRAP53 WDR90 TONSL RFC3 ICAM3 SNRPB FUS GPR180 ZBTB14 TMPO FABP5 UHRF1 RFC5 SPA17 RPGRIP1L RAN ZNF839 PITPNA RCC1 DARS2 RPS3 GNB3 TUBB6 CYTH1 NRM TACC3 HMGA1 UBE2S H2AX CEP152 SF3B5 DNAAF5 EXO1 ZNF850 KCTD12 BEND3 FBL EPM2AIP1 ARID2 CTU2 MAPKAP1 TUBA1B CCDC86 LDHA PFN1 RAD21 YBX2 RASSF3 IMPA2 APLN MAGEA12 XRCC3 DPH2 LRRFIP1 ERCC6L BOP1 FOXD2 CHAF1A LYAR TOP2A CDC20 RRP7A ORC1 STX10 TTF2 PNO1 POC1A CDCA7 RTKN2 URB2 COL7A1 C4orf46 RPL8 METTL17 KAT2A PSME3IP1 SOCS5 STAG3 ATP5MC3 MAT2A NOLC1 ZYG11A ODF2 GINS1 MARCKSL1 TMTC4 PIGM RPS8 USP12 RPL7L1 NOP2 IFT22 MMP14 TUBB RAD51 SHOC1 TUBB4B E2F8 TROAP PIF1 TYMS TRIP13 DMC1 MIS18BP1 ALYREF PABIR2 CDC6 OTUD6B GSDMB RPS2 NDOR1 ARHGAP11A RIBC2 THADA NRGN MTERF3 NASP FDXACB1 SFPQ SLF1 MTFP1 PTPRF HMGB3 MYBL2 TICRR SPC25 RPL35 CFAP298 FUBP1 DHODH GTPBP3 PSRC1 PM20D2 RPL24 DDX21 STIL MAD2L1 HNRNPAB GPN3 RBMX NUDC DNAJA1 GTF2H2C HNRNPH1 KIF22 SPATA33 NOC2L PHB2 CENPW EBNA1BP2 RPL36A PODXL UVSSA EZH2 CDC45 KIF14 LUC7L3 MAPK1 NIF3L1 MND1 SLC25A5 SLBP FH TCTN2 TIMM9 KPNA3 RNASEH2A NDC1 RAB8B TK1 CRLF3 C21orf58 MZT1 TTLL12 CA2 LBR PTGES3 CNOT11 PAXX OMA1 NUP58 DDX39A EME1 DERL3 SSRP1 POLA1 NT5M CHST14 GINS2 ZNF551 MMD PKMYT1 FOXM1 RTCB DBF4 GLDC TM4SF18 CKS1B YEATS2 RAD18 PPP1R14A RFC4 CCHCR1 EIF3E MCM7 LIG1 WDR54 ASB1 PLK1 MCM10 SKA3 UBE2C ZBTB12 POP7 RFC2 RAD51C BLM CLMN RUMY2 KIF23 NUDT1 RAP2A TNNT1 RRP1B HAUS4 APEX2 CAV1 NPM1 SET HMGA2 EMP1 PTBP1 HELLS ANP32E PFDN6 PYGL HNRNPDL SMC2 SLCO4A1 TCF12 ARHGAP22 NET1 RUVBL2 CPAP MRPL19 ZGRF1 ALDH1B1 RAB23 RPUSD1 RNF182 AP1M1 TCOF1 FANCA TOPBP1 CHAF1B POMK TMEM97 RANBP1 CDCA8 IKBIP PRXL2B UGP2 GART TRIM28 PASK ANXA2R SRSF7 ANKH BANF1 PAICS CDCA4 TRABD2A LAS1L DDN CHTF18 TCP1 SRRT HSPH1 HAUS5 CDCA5 MOK RPL41 DDIAS EIF4A3 PMAIP1 CPEB4 VAMP7 CIT POLD2 MRTO4 BOLA3 PFAS MTPN MCM2 TOMM22 HSPB1 BARD1 AHSA1 FANCE PHF5A CCNA1 PTMA PABPC4 AGO2 MCM3 EEF1E1 ACD SNRPA TFDP1 HNRNPA2B1 PRDM8 PPP2R3B FBXO43 ZNF84 RBM14 MNS1 H1-10 TSHZ3 HMGB1 UTP14A MCUB ZWINT MCM8 HNRNPA3 NCAPD3 FBXO17 POLD1 RUVBL1 SAMD15 HSPD1 EXOSC8 IFT70A RBM38 RNPEP MAGEA6 ACTL6A VANGL1 FANCG FAR1 MCM4 RNPS1 PCNA CISD3 TSKU CDT1 POLR1G KRT18 GMFB CDCA3 IRF2BP2 DRAP1 KIF18B ZNF766 SLC25A25 EHD4 GTSE1 HAUS6 TTC7B MRE11 RPS26 PPP1R35 IMPA1 TUBG1 PTTG1 DAZAP1 HPDL DTL RRP15 PRSS53 MYO19 PPP1R26 NRARP RPL39L DTYMK CCDC150 MMS22L CEP57 POLQ SIVA1 TAF9B AFAP1 PRIM1 PGGHG MKS1 SERPINA1 GNB1L CACYBP RECQL4 RBM15B HSPE1 CCNB1 TMEM64 RRP9 GRK3 PFKP PRR11 ESPL1 HOXB2 NOTCH1 DDX11 NUDT15 TEDC2 DNMT1 RRM2 GRPEL1 FANCD2 SPIN4 HOXB4 PRIM2 XRCC2 HNRNPD PRPS2 AXL GINS3 RNF34 PXN LRRC45 TELO2 RFWD3 RPL10A LRFN1 FIGNL1 NFIB ZNF268 RHOXF2 SRSF2 HS6ST1 TOMM40 TMSB10 SYNCRIP CYB5B SRSF1 ZIK1 CREB3L4 HDAC4 AKAP1 TCF19 WDR5 XTBD1 GNAZ SMIM13 BIRC5 ENO1 MAGEA1 BMP6 ERF HJURP FANCI SPOPL ZNF90 GINS4 LRP8 CAPNS1 HNRNPM NOP58 CBX3
